Paper: PMC9883182
Gene lists read by software from the paper's tables and supplementary files (Rummagene). Names were converted to human gene symbols, whatever the organism studied; row order is not kept.

Column: mmc5.xlsx-ST4a-Unnamed_1
Caption: Supplementary material
Genes (11): TRIM11 DTL BRCA1 CCNF RNFT2 UHRF1 SKP2 CDC20 FBXO45 TRAIP TRIM59

Column: mmc5.xlsx-ST4a-Unnamed_3
Caption: Supplementary material
Genes (64): NFKBIE BTG2 DUSP6 KMT2A NF2 SP100 TWIST1 AKT1 CCP110 BTRC IKBKG PHLPP1 POU2F1 CLSPN SIRT3 HTT PDCD4 REV1 SMAD4 PAWR SNAI1 PCNA MCL1 NFKBIA CRY1 CDKN1C OCA2 CARM1 NEUROD2 RB1 AXIN2 PGR POLR2A PRPF19 DNMT1 CYGB STK11 ESR1 FBH1 POLH E2F1 IL3RA RUNX1 ACE2 TGFBR1 CEBPA KMT5A PHF8 CCDC88C ZEB2 RBL2 MACROH2A1 POLD4 ICAM1 KANK1 H2BC1 ING3 MAP1LC3A RBBP8 TOB1 PPM1A CDH1 NFRKB ATG13

Column: mmc5.xlsx-ST4b-Unnamed_1
Caption: Supplementary material
Genes (20): CCNF SKP2 WDR76 BRCA1 FBXO43 CDC20 TRAIP TRIM11 AURKA FBXO5 FBXO41 DTL TRIM59 RNFT2 CDCA3 PRC1 UHRF1 LRR1 G2E3 FBXO45

Column: mmc5.xlsx-ST4b-Unnamed_3
Caption: Supplementary material
Genes (470): PGAM5 RAD18 FBXL5 BRD4 TRIB1 RIN2 LHX1 PIAS4 PDPK1 SIN3A PCNA FGFR3 RHPN1 AURKC CCNQ CRY2 RAC1 NOL4L JUN PSMD4 DLG1 GLIS1 MYCT1 CASP3 DUS4L AURKB LAMP2 HBM SYN3 ERMP1 UCHL1 MKRN1 UBP1 HAND1 CHST8 PIAS1 WEE1 TRIB3 VPS39 PRRT4 RARB DDIT4 DAPK1 FANCM CRIM1 NEK5 RNF4 MEIS1 JAK3 KAT5 XRCC6 MET MALL CEP97 RUFY3 IRF3 FUBP1 HUWE1 MUC13 VDAC1 WWP2 AURKA BACE1 RIPK1 LGR4 MCM3 KMT5A STRBP CCL25 EGFR LDHA ZFHX3 RIPK3 CDX2 TAAR1 CDK1 PEAR1 SVEP1 MBD5 EGR2 NR1H3 DCC EDAR WLS WDR76 LY6D CLSPN DNMT1 HLTF SUFU VPS51 LRIT3 DYRK2 OSTM1 HIPK2 NHSL1 LRFN2 BECN1 ARNT MED4 CRY1 MDM2 AREL1 PIGY PCNP GMEB1 TLE1 TRAF2 MEF2C TLR3 MTA1 ERG FOXM1 IKZF1 ELF1 RGS17 GPS2 SUMO3 HSF5 LST1 SHBG LCE3A VHL VLDLR RARA PLK4 EIF3H CUBN DAND5 KSR1 UBE4A ETV4 KLF2 CRCT1 RAC3 IRS1 RBL2 SP1 ALG1 CRBN FLI1 IRF7 KDM4A JAK1 RNF43 FBN1 SIX2 MAVS NCOA3 RHEB TLE2 KRR1 APOA1 RUNX1 ICOS AZIN1 CADM3 RHOG GAN PRPF3 TSACC FOXP4 NR4A2 IREB2 GNRHR RBM39 RIPK2 WDR6 KDM3A BIRC3 IRF1 PRDM1 TIFA CDHR4 CEBPA TRAF1 BRCA2 PLK1 OCLN NEK4 ASF1A NR4A1 PIGT ARRB1 SCN3A NAT8 BIRC6 CD226 ELOF1 RIGI OR8B2 UBE2B PPARG KCNH2 ISL1 MSH2 CXCR4 MRTFA MOAP1 FOSL1 MTOR NPRL3 MAP1B SOX14 TRAF3 TIGAR ZEB1 OAZ3 SGK1 SNX16 CCNB1 ZFTRAF1 THY1 UBE2Z ATRN DDX24 CSF3 NOX4 CSF3R RRAGB TPO KLF17 ING4 BEND4 CEMP1 TLE4 TRAF6 NINJ2 GATA2 AQP11 BIRC2 ELL2 DVL2 DTX2 NF1 PRRT2 LCE1C MUC1 DCTN1 OTUD4 NBN CREM ADRB2 SNX3 RHOB UBE2A IKZF5 LGR6 JAG1 NR1I2 NR0B2 LOXL4 LTBP1 AXIN1 FOXL2 ERBB2 MAST4 XBP1 RUNX3 AMFR NUMB OC90 MEGF8 CASC3 MCL1 AFF4 OR4N5 BTG2 BAP1 SMAD7 TAB2 PER2 CORO7 CLCA4 TTC9C MYC TAB3 P2RY4 ACLY BRCA1 DMRT1 CSF1R REPS2 NAGPA ICAM3 PBX1 MEX3B SNX15 SKIL RAC2 IGF1R PCM1 GLI2 FGR CLOCK EGLN1 BBX ETV1 NFKB1 PER1 BACE2 IRF2 EP300 PEX12 SPART RILP CEP70 PARK7 RERE FTO AMHR2 HECW2 OR9I1 MEIS2 ATG13 PTEN AMOT EPAS1 FCHO2 FAF2 VPS35 CD3D SRF BAZ2A EGLN2 NFE2 GLI1 GSK3B ASCL1 ERBB3 ABL1 ESR1 ILRUN TFEB GIPR MYB BRD2 RC3H1 MEX3C PIAS2 PRC1 SATB1 NOX5 PEF1 PML CD5 POLH IER2 CGB7 MFN2 MAST3 PRR30 KEAP1 BAD FNTB TLR8 PINK1 LATS1 ACE KLF4 ATR REV1 ERCC6 PRAG1 CDK8 GFI1B LCE1A RPTOR DLL1 KLF5 PHGR1 DLX4 ASTE1 LCE1E TMUB2 BARD1 NR2C2 IRAK2 NR2E1 GPR15 IAPP PRR5L SOX10 SOCS6 ALG3 NEK3 H2AX ZNRF3 RUSC1 HCFC1 PDCD4 CENPI MFN1 KDM1A RBL1 BLM KCNJ5 ID2 CPEB4 LCE3D DMPK MN1 UBE2K XRCC5 SNAI1 EZH2 BEND5 ASTN1 CD180 PAX4 AOC3 PRR13 NTRK2 PROX2 TOB1 TLE5 LAT BMI1 KLF13 WDR20 RHOC NONO TSSK4 SPRR3 ACVR1 CFTR ERBB4 SALL4 MAF HIPK1 LRP5 NRG4 DLEC1 RNF31 MBD6 MYL1 GNAI3 PLK3 SMO CASP1 DUS2 KAT2B AKT3 DVL1 AKT1 STK11 STAT3 CIC CRTC1 DERL2 HDAC7 HOMEZ CUL4B CREB1 BCL6 IRF4 LATS2 DLG4 CASP8 SMAD5 MSMP SYT11 RPRD2 FOXO1 MITD1 HBP1 E2F1 NTRK1 BCL2 TMC2

Column: mmc5.xlsx-ST4c-Unnamed_1
Caption: Supplementary material
Genes (6): FBXO5 FBXO43 LRR1 WDR76 FBXO41 G2E3

Column: mmc5.xlsx-ST4c-Unnamed_3
Caption: Supplementary material
Genes (360): POLH MBD5 AKT1 H2AX KLF4 CCNE1 MRTFA FCHO2 ZNRF3 ETV4 PEX12 KLF2 BUB1 UBP1 CGB3 XRCC5 ACE ETV1 SMAD7 ELK1 RHOC CCNB1 NDOR1 TNNI3 NHSL1 HIPK1 SIX2 KDM3A RHOB NINJ2 CASP8 TLE2 SCN3A IKZF1 RUNX1 RIPK3 FHL2 IREB2 CSRP2 IGF1R SHH BRCA1 KAT2B CLSPN JUN BIRC6 ERBB2 HDAC7 ERMP1 CRTC1 GPS2 GPX1 ANO5 ATR MED4 RPRD2 KMT5A TLE5 AKT3 HOMEZ DDIT4 ERBB4 NR0B2 PIAS4 ELOF1 PLK1 PCNA KDM4A CRCT1 BARD1 MTOR MYL1 ERBB3 DDX24 ABL1 MEIS2 CREM UBE4A PEF1 NEK4 GIPR SYT11 LOXL4 WDR20 BACE2 BRD2 BACE1 DMPK AURKB PROX2 PTEN FLI1 DCTN1 RARA CD5 EPAS1 EDAR EGLN2 REV1 CDK8 PKDCC SPDYA EP300 PRDM1 PINK1 IRF1 RILP NAT8 REPS2 APOA1 NR1I2 RC3H1 MUC1 OR5B3 PARK7 RNF43 LTBP1 RNF31 IRF3 NOL4L MCM3 SUMO1 AURKA RACK1 SNX15 GNAI3 RNF4 DCC ATRN PLK3 EGR2 TAB2 FUBP1 FOXO1 CORO7 SNAI1 BMI1 UBL4A FBXL5 RHOG TIGAR PGAM5 GMEB1 CABS1 PLOD2 RIPK2 FAF2 SKIL DAPK1 NEK3 HBM PRR5L MEIS1 TAAR1 TRAF3 PRR22 ADRB2 RAC3 RBM39 CRIM1 KLF13 CASP1 MEX3C CASC3 DLL1 PRC1 NEK2 GAN CD3D E2F1 NCOA3 CD82 SP1 DERL2 MOAP1 TBK1 ILRUN TNIP2 CENPI MEX3B RHOA FGFR4 KAT5 SOCS6 RAD18 NBN IRF2 TIGD5 ELF1 LATS1 NEK5 RIGI BIRC3 MAVS NAGPA LRFN2 JAK3 ZFTRAF1 LRP5 WLS CDHR4 LGR4 SUFU KCNJ5 CASP3 CRBN DTX2 ZFHX3 TANK BLM OSTM1 LAT PAX4 PRAG1 ID2 KRR1 ASTN1 PSMD4 HECW2 CADM3 DNMT1 MAST3 STK11 PDPK1 CD180 BCL2 PIGT BRMS1 HSF5 MALL DVL2 KEAP1 CEP97 JAK1 RRAGB CEBPB AOC3 AMFR MYC PER2 CFTR TRIB1 MUC13 MAST4 AFF4 IRF7 AMHR2 FANCM SUMO3 CIC LDHA AMBN SP8 HAND1 TSSK4 RIPK1 NF1 NTRK1 ESR1 BCL6 VDAC1 NR4A2 ANLN KCNH2 CEBPA XBP1 TFEB TRAF2 MYB FBN1 VHL ERCC6 UBE2K CREB1 ICOS NFE2 GSK3B KSR1 PIAS1 ARNT PARP1 ICAM3 BAP1 RERE VLDLR PCM1 NFKB1 HGS SVEP1 FZD5 DUS2 OR8B2 CRY2 ING4 IRS1 RFC2 STRBP PIAS2 BTG2 ERG ASTE1 DCPS SRPRB WWP2 AREL1 PCGF1 HBP1 KLF5 CCNF MLF2 TRAF1 DLEC1 FOXM1 TOB1 PPARG DLX2 GATA2 RAC1 MTA1 LGR6 MYCT1 SCN8A SMO PRRT4 PLK4 CCNQ KIF25 NUMB IKZF5 DAND5 SGK1 AMOT SATB1 NPRL3 SALL4 TLE4 AXIN1 NR1H3 TLR9 TRAF6 PML BBX VPS39 MAP1B IER2 AURKC JAG1 MFN2 BRD4 FGR DYRK2 RUNX3 FGFR3 MFN1 CSF3R BECN1 PTPA WEE1 STAT3 CGB7
